Paper: PMC12825009
Gene lists read by software from the paper's tables and supplementary files (Rummagene). Names were converted to human gene symbols, whatever the organism studied; row order is not kept.

Column: ijmsv23p0389s1.pdf-3-LASSO
Genes (6): ACACB, ADIPOQ, GABARAPL1, PDK1, PPARGC1A, XBP1

Column: ijmsv23p0389s1.pdf-3-SVM-RFE; ijmsv23p0389s1.pdf-3-Boruta
Genes (13): ACACB, ACADL, ADH1B, ADIPOQ, GABARAPL1, GPD1, LEP, LPL, PCK1, PDK1, PDK4, PPARGC1A, XBP1

Column: ijmsv23p0389s1.pdf-3-RF; ijmsv23p0389s1.pdf-3-Xgboost; ijmsv23p0389s1.pdf-4-Unnamed_0
Genes (5): ACACB, GABARAPL1, PDK1, PPARGC1A, XBP1
